Gene lists read by software from the paper's tables and supplementary files (Rummagene). Names were converted to human gene symbols, whatever the organism studied; row order is not kept.

Genes (5): AURKA, AURKB, AURKC, BCR, PLK1
Column: 41598_2021_Article_96935.nxml--Gene
Caption: the C allele, extra binding sites for NF-Y, NFI-CTF and NF-1 were recognized (Table **5**)  Bioinformatic analysis of the studied genetic variantsCXBP-1NF-YTFII-IGATA-1

Paper: PMC8408269
